Paper: PMC11324870
Gene lists read by software from the paper's tables and supplementary files (Rummagene). Names were converted to human gene symbols, whatever the organism studied; row order is not kept.

Column: 41392_2024_1928_MOESM2_ESM.xlsx-sheet1-Unnamed_2
Genes (539): ABCA3 ABCB8 ABCC3 ABHD14B ACAA1 ACAD8 ACADM ACOT13 ACOT8 ACP6 ACSS2 ACTN1 ADA ADD1 AFG2A AGFG2 AGK AGPAT5 AHCYL2 AHNAK2 AIP AKAP12 AKR1C1 AKR1C2 AKR1D1 ALDH2 ALDH3A2 ALDH3B1 AMDHD2 ANAPC4 ANK1 ANXA11 APRT ARG2 ARHGAP26 ARHGAP29 ARHGAP42 ARHGEF10 ARHGEF28 ARHGEF5 ARMCX2 ARV1 ASF1A ATPAF1 AVL9 BAIAP2L1 BAZ2A BCAM BCAS3 BCAT1 BCKDHB BCL2L12 BMP2K BPNT2 BPTF BRAT1 BUB1B C1orf35 C3orf52 CAPS CARD10 CAVIN2 CBR3 CBR4 CCDC50 CCDC51 CCDC9B CCN1 CCNL1 CCS CD109 CD14 CD63 CD74 CD9 CDCA2 CDH3 CEP164 CHKA CHMP2B CHST7 CKAP2 CLIC3 CNP COASY COIL COL12A1 COL18A1 COL1A2 COL5A1 CORO1B COX11 COX14 COX15 CPD CPM CPT1A CPT2 CRIP1 CRTAP CRYAB CTNNA1 CTNNA2 CTNNB1 CTTN CYB561 CYSTM1 DAB2IP DBNL DCBLD2 DCXR DEPTOR DESI1 DGKA DGLUCY DIAPH2 DIAPH3 DIP2C DLD DLG1 DLG3 DNAAF5 DNAJB4 DNAJC1 DNAJC19 DNM1L DOCK1 DPH6 DPP3 DPY19L1 DSP DTX3L DYNLL2 ECE2 ECHS1 EML4 ENAH ENDOD1 ENDOG EPB41L1 EPB41L2 EPHB4 EPPK1 ERAL1 ERBIN ERCC6L ERMP1 ETS1 F11R FAS FASTKD4 FBP1 FBXO2 FBXO3 FBXO30 FERMT2 FGD1 FHL1 FHL2 FN3KRP FOXP4 FRMD4A FSCN1 FSTL1 FTSJ3 FUCA1 FUT8 FZD2 G6PD GALE GALM GALNT10 GALNT6 GBP1 GBP5 GCA GDAP1 GFER GFM1 GGH GHDC GHITM GID4 GLRX GLUL GNA13 GNAI1 GNAO1 GNG5 GNG7 GPATCH11 GPR180 GPRC5A GRK2 GRK6 GSN GSTK1 GSTP1 GTF3C2 H1-0 HADHA HADHB HARS2 HDHD5 HEATR6 HELZ2 HERC5 HERPUD2 HEXIM1 HIBADH HINT2 HKDC1 HLA-B HLA-C HLA-G HMGA1 HMOX1 HOOK3 HPS5 HS1BP3 HSPA9 HSPG2 HUS1 IARS2 IFNGR1 IFT57 IGF2BP3 IGFBP7 INCENP ISOC1 ISOC2 ITGA1 ITGA2 ITGA3 ITGA5 ITGB3 ITGB4 IVD JUP KCTD12 KGD4 KIF14 KIF20A KIF23 KLC2 KLHDC3 KLHL4 KLHL7 KNL1 KRT13 KRT19 KRT2 L1CAM L3HYPDH LARS2 LBH LETMD1 LIMS1 LIX1L LPCAT1 LPGAT1 LRPPRC LRRC1 LTO1 LYPD3 LYPLAL1 LYRM4 MACROD1 MAP4K3 MAPDA MARCKS MATN2 MBOAT2 MCAM MCCC1 MCM3AP MCRIP1 MET METTL15 MGMT MGST3 MICAL2 MINPP1 MISP MIX23 MLPH MMP14 MOCS2 MOSPD2 MRC2 MRPL11 MRPL27 MRPL32 MRPL43 MRPL54 MRPS22 MRPS25 MRPS34 MRPS6 MRPS7 MSI2 MTFR2 MTMR2 MTMR9 MTR MYG1 MYH10 MYLK NAB2 NAGLU NAP1L1 NDC80 NDUFAF7 NEK7 NEK9 NFIX NME3 NME6 NNT NOP53 NPC1 NPC2 NT5C NUBPL NUDCD3 NUDT19 NUF2 NUP210 NUSAP1 OASL OCIAD2 OGDH OPTN OSBPL3 OTUD5 P3H1 P3H2 P3H3 P4HTM PAK4 PALLD PALM PALM2AKAP2 PALMD PAN2 PBK PC PCID2 PCTP PDE5A PDF PDSS2 PEG10 PEX11B PFKFB2 PFN2 PIGG PIMREG PIP4K2C PKP3 PLAU PLEKHA1 PLEKHF1 PLEKHO2 PLOD1 PLPP2 PLPP3 PLS1 PLTP PMPCB PMS2 PNPO POLG2 POR PPFIA3 PPL PPP1CC PPP2R1B PRC1 PRCP PRKAR1B PRKCA PRKCD PROS1 PRSS21 PSRC1 PTGES PTPRS PTX3 PUM2 PUS7L PYCR2 PYM1 QSOX2 RALA RALGAPA1 RAP1GDS1 RBKS RBPMS RCC1L RCE1 RCN3 RDH13 REEP6 RFTN1 RIPOR1 RNF123 RNF135 RNF213 RPS6KB2 RRAD RRM1 RTN4 S100A4 S100A6 SACK1H SACS SAMD4A SCRN1 SCRN2 SDC1 SDC4 SERPINB1 SERPINB8 SERPINH1 SEZ6L2 SFXN4 SGTB SH2D3A SHMT2 SIRT2 SKA3 SKP2 SLC12A9 SLC20A1 SLC25A1 SLC25A10 SLC35F6 SLC38A1 SLC39A11 SLC61A1 SLC6A6 SLFN5 SLIRP SMARCA1 SMARCC1 SMARCC2 SMPD2 SMYD3 SNX8 SOD2 SORBS1 SP110 SPARC SPATA20 SPR SPRYD4 SQSTM1 SRBD1 SRXN1 SSBP1 SSH3 STAM2 STING1 STOM STON2 SUN1 SUPT7L SURF1 SURF2 SYDE1 SYNM SYNPO TACO1 TACSTD2 TAGLN TARBP2 TATDN3 TAX1BP1 TCAF1 TFCP2 TGFB1I1 TGM2 THBS1 TIMCC TM4SF1 TMBIM6 TMED3 TMED4 TMED9 TMEM106B TMEM109 TMEM232 TMEM263 TMSB4X TMT1A TNFRSF10B TNFSF9 TNK1 TNS1 TNS3 TP53I3 TPM2 TPST2 TRAM2 TRIM21 TRIM47 TRMT11 TRPV2 TSFM TSPAN6 TSTD1 TTC38 TTK TTPAL TTYH3 TWF1 TXNIP TXNRD2 UBAC2 UBIAD1 UBQLN2 UNC13D UNC93B1 UPP1 UPRT VARS2 VMA22 VPS41 WDR55 WIPF2 WIPI2 YBEY ZBTB21 ZC3HAV1 ZDHHC24 ZEB1 ZNF114 ZNF511
